Paper: PMC12674413
Gene lists read by software from the paper's tables and supplementary files (Rummagene). Names were converted to human gene symbols, whatever the organism studied; row order is not kept.

Column: LABT_35_2396421.nxml-Table_2-Locus; LABT_35_2396421.nxml-Table_3-Locus
Genes (5): LTF FABP3 ANXA9 SCD FABP4

Column: LABT_35_2396421.nxml-Table_4-Genotype
Genes (6): FABP4 ANXA9 SCD FABP3 TEAD1 LTF
